Paper: PMC10145964
Source: Rummagene, which extracts columns of genes from supplementary tables. Genes are given as human symbols even where the study used another organism, and not in the table's order.

Column: medi-102-e33360.nxml--Gene_name
Caption: The 2-dimensional and **3**  The results of molecular dockingPTGS2TP53VEGFAIL1BJUNIL6
Genes (40): APP AR CAT CCL2 CCL4 CD40LG CYP3A4 EGF EGFR F3 FGF2 GSK3B GSTP1 HSP90AA1 IFNG IL1B IL2 IL6 JUN KDR MAPK1 MAPK14 MAPK8 MET MMP1 MMP2 MMP3 MPO NOS2 NR3C1 PGR PLAU PLG PPARG PTGS2 SELE SELP TP53 VCAM1 VEGFA

Column: medi-102-e33360.nxml--Target
Caption: The 2-dimensional and **3**  The results of molecular dockingPTGS2TP53VEGFAIL1BJUNIL6
Genes (6): IL1B IL6 JUN PTGS2 TP53 VEGFA
